Paper: PMC6781560
Gene lists read by software from the paper's tables and supplementary files (Rummagene). Names were converted to human gene symbols, whatever the organism studied; row order is not kept.

Column: ol-18-05-4593.nxml--Gene_symbol
Caption: the Gene cards, summaries for the function of the 10 hub genes were obtained (**Table III**)  Summaries for the function of 10 hub genesCDK1BUB1BNDC80NCAPGBUB1CCNB1TOP2ADLGAP5ASPMMELK
Genes (10): ASPM BUB1 BUB1B CCNB1 CDK1 DLGAP5 MELK NCAPG NDC80 TOP2A
